Paper: PMC8804611
Gene lists read by software from the paper's tables and supplementary files (Rummagene). Names were converted to human gene symbols, whatever the organism studied; row order is not kept.

Column: FEB4-12-480-s003.xlsx-DGEA-Unnamed_1
Caption: the respective lfc (Fig. 3B). A list of all DEGs is given in Table **S4**  Table S4. Complete list of significantly DEGs (FDR < 0.05) between treated and untreated samples  Click here for additional data file
Genes (89): ACER2 AEN APOBEC3C APOBEC3H BAX BBC3 BCL11A CCNG1 CD300H CDKN1A CEBPE CEL CLCN1 CYGB DDB2 DGKA DNAI3 DRAXIN EDA2R EOMES FCRL6 FDXR FGFBP2 FOS GADD45A GAS6 GDF15 GDF5 GPR174 GRAP2 GZMA H1-3 H1-5 H2AC11 H2AC13 H2AC14 H2AC16 H2BC13 H2BC14 H2BC3 H3C10 H3C12 H3C13 H3C2 H3C3 H3C8 H4C9 HCRTR1 IER5 IGF1 IGSF21 IGSF22 JAML LIF MAP2K6 MAP6D1 MDM2 NDUFAF8 NKAIN3 NRSN1 OSM PHLDA3 PHPT1 PLK2 PLK3 POTEC POTEI PPM1D PTCHD4 RETSAT RPS19 RRM2B SERTAD1 SESN1 SESN2 SLC52A1 SPATA18 TNFRSF10B TNFRSF10C TNFSF9 TP53I3 TRIM22 VMO1 VWCE WEE2 WWOX XPC ZMAT3 ZNF79
